Source: Rummagene, which extracts columns of genes from supplementary tables. Genes are given as human symbols even where the study used another organism, and not in the table's order.

Genes (10): ACTA2 COL3A1 FBN1 LOX MYH11 MYLK SMAD3 TGFB2 TGFBR1 TGFBR2
Column: v1.xml-TABLE_1-Unnamed_0

Paper: PMC6047350
